Gene lists read by software from the paper's tables and supplementary files (Rummagene). Names were converted to human gene symbols, whatever the organism studied; row order is not kept.

Genes (7): CXCL10, GAPDH, IFIH1, IFNB1, IFNL1, IL1A, IRF1
Column: v319.xml--Gene

Paper: PMC11106721
